Source: Rummagene, which extracts columns of genes from supplementary tables. Genes are given as human symbols even where the study used another organism, and not in the table's order.

Genes (2093): A2M, ABCA1, ABCA5, ABCB1, ABCC3, ABCC6, ABCC9, ABCD3, ABCE1, ABCF1, ABCG2, ABHD14B, ABHD2, ABHD5, ABLIM1, ACAA1, ACADM, ACADVL, ACAP2, ACOT13, ACOT9, ACP1, ACSL1, ACSL3, ACSL4, ACSM2B, ACTG1, ADI1, ADIPOR1, ADIRF, ADK, ADPRS, ADSL, AEN, AFF4, AFM, AGFG1, AGO2, AGPAT3, AGPAT5, AGPS, AGT, AGTPBP1, AGXT, AHR, AHSG, AIP, AJUBA, AK3, AK4, AK6, AKAP12, AKIRIN2, AKR1A1, AKR1B15, AKR1C1, AKR1C2, AKR1C3, AKR1C4, AKR1D1, AKT1, AKT1S1, ALB, ALCAM, ALDH1B1, ALDH1L1, ALDH3A2, ALDH9A1, ALDOA, ALKBH5, ALKBH7, ALPK3, AMBP, AMD1, ANAPC11, ANAPC15, ANAPC5, ANG, ANGPTL3, ANGPTL8, ANKIB1, ANKRD1, ANKRD11, ANKRD13C, ANKRD17, ANKRD40, ANKRD50, ANO10, ANO6, ANP32B, ANPEP, ANTKMT, ANTXR2, ANXA2, ANXA5, ANXA6, AOPEP, AP1AR, AP2S1, AP3S1, APBB1IP, APBB2, APCS, APEX1, APLP2, APMAP, APOA1, APOA2, APOB, APOE, APOH, APOL1, APOL3, APP, APTX, AQP11, ARAP2, ARCN1, AREL1, ARF1, ARF4, ARFGAP3, ARFIP1, ARHGAP5, ARHGDIA, ARID5A, ARIH1, ARL14, ARL2BP, ARL5A, ARLN, ARPC1A, ARPC1B, ARPC2, ARPC5, ARPC5L, ARRB2, ARRDC3, ARRDC4, ASAH1, ASCC3, ASGR2, ASNSD1, ASPH, ATF4, ATF5, ATG101, ATG4A, ATMIN, ATOH8, ATP11A, ATP11B, ATP11C, ATP1B1, ATP2B4, ATP5F1C, ATP5F1D, ATP5F1E, ATP5IF1, ATP5MC1, ATP5MC3, ATP5ME, ATP5MF, ATP5MG, ATP5MJ, ATP5MK, ATP5PF, ATP5PO, ATP6V0E1, ATP6V1B2, ATP6V1C1, ATP6V1E1, ATP6V1F, ATP6V1G1, ATPAF1, ATXN1, ATXN1L, ATXN7, ATXN7L3B, AZGP1, AZI2, AZIN1, B2M, BABAM1, BACE1, BACH1, BAG1, BAG2, BAG3, BAG5, BAIAP2L1, BAZ1B, BAZ2A, BBOX1, BBX, BCAP29, BCAP31, BCAR1, BCCIP, BCKDHB, BCL2L1, BDP1, BECN1, BEND7, BEST1, BHLHE40, BHMT, BIRC2, BLOC1S1, BLOC1S2, BLTP1, BLTP2, BLVRB, BMP2, BMS1, BNIP3, BOLA1, BOLA3, BORCS5, BRD10, BRD2, BRI3, BRIX1, BRK1, BST2, BTBD1, BTF3, BTG1, BUD31, BYSL, BZW1, C14orf119, C18orf21, C19orf25, C19orf53, C1R, C1S, C1orf21, C2, C2orf72, C3, C6, C6orf62, C8A, C8G, C9orf78, CACUL1, CALD1, CALM1, CALM2, CALM3, CALR, CALU, CAMLG, CAMSAP1, CAMTA1, CANX, CAPG, CAPNS1, CAPRIN1, CARD19, CASC3, CASP10, CASP7, CAV1, CAV2, CAVIN1, CBR1, CBR3, CCAR1, CCDC117, CCDC12, CCDC124, CCDC137, CCDC152, CCDC167, CCDC25, CCDC69, CCL20, CCN1, CCNK, CCNY, CCSER2, CCT3, CCT5, CCT6A, CCT7, CD151, CD276, CD2AP, CD40, CD44, CD47, CDC27, CDC34, CDC37, CDC37L1, CDC42, CDC42BPA, CDC50A, CDHR2, CDIP1, CDK12, CDK13, CDK4, CDK5RAP1, CDK6, CDKN1A, CDKN1B, CDR2, CDV3, CDYL, CEACAM1, CEBPG, CEBPZ, CEBPZOS, CENATAC, CENPV, CEP20, CEP57, CES1, CES2, CFAP97, CFH, CFI, CFL1, CFL2, CGGBP1, CHAMP1, CHCHD10, CHCHD2, CHCHD3, CHD1L, CHD2, CHEK2, CHMP1B, CHMP2A, CHMP3, CHRAC1, CHTF8, CHURC1, CIAO1, CIAO2B, CIB1, CIRBP, CISD2, CKS2, CLDN1, CLIC1, CLIC4, CLIP1, CLK3, CLN5, CLNS1A, CLPP, CLPX, CLTA, CLU, CMC1, CMPK1, CNBP, CNEP1R1, CNN3, CNOT7, CNTLN, COA4, COA6, COA8, COMT, COPRS, COPS5, COPS9, COPZ1, COQ2, COX11, COX14, COX15, COX17, COX4I1, COX5A, COX5B, COX6A1, COX6B1, COX7B, COX7C, COXFA4, CP, CPB2, CPD, CPEB2, CPM, CPN2, CPS1, CPSF7, CREB3, CRK, CSF1, CSNK1A1, CSNK1D, CSNK1G3, CSNK2A1, CSNK2A2, CSNK2B, CSRP1, CST3, CSTA, CTBP1, CTCF, CTDSP2, CTNNA1, CTNNAL1, CTNNBL1, CTPS1, CTR9, CTSA, CTSC, CTSD, CTSS, CTSZ, CUL1, CUL5, CUTA, CUTC, CWC15, CX3CL1, CXCL10, CXCL8, CYB5A, CYB5B, CYC1, CYCS, CYP1A2, CYP2A6, CYP2B6, CYP2C19, CYP2C8, CYP2C9, CYP2E1, CYP3A4, CYP4A11, CYP4F11, CYP4V2, CYP8B1, CYSTM1, D2HGDH, DAAM1, DAG1, DALRD3, DAP, DAPK3, DAXX, DAZAP2, DBI, DBNDD1, DCAF12, DCAF6, DCTN2, DCUN1D5, DCXR, DDIT3, DDO, DDX10, DDX18, DDX19A, DDX21, DDX49, DDX50, DDX60, DECR2, DEF8, DENND10, DEPP1, DERA, DESI1, DGAT2, DHCR24, DHRS3, DHRS7, DHX15, DHX30, DHX36, DHX58, DHX9, DIMT1, DIO1, DKC1, DLAT, DLGAP4, DMGDH, DMTN, DNAJB2, DNAJB9, DNAJC2, DNAJC25, DNAJC3, DNAJC30, DNAJC7, DNTTIP2, DOK4, DPH2, DPH3, DPM2, DPY19L4, DPY30, DR1, DRAP1, DRG2, DSP, DSTN, DUS1L, DUSP10, DUSP16, DUSP23, DUSP3, DUSP6, DYNLL1, DYNLL2, DYNLRB1, DYNLT1, DYNLT3, DYRK2, EAF1, ECI2, EDF1, EEF1A1, EGFR, EGLN1, EGR1, EHD1, EID1, EIF1, EIF2A, EIF2B4, EIF3F, EIF3G, EIF3I, EIF3J, EIF3K, EIF3L, EIF3M, EIF4B, EIF4E2, EIF4EBP1, EIF4EBP2, EIF5, EIF5A, EIF6, ELF1, ELL2, ELMOD2, ELOA, ELOB, ELOC, ELOF1, ELOVL2, ELP5, EMC10, EMC6, EMC8, EMD, EML4, ENAH, ENO1, ENPEP, ENSA, ENTR1, EP300, EPAS1, EPHX1, EPS15, ERGIC3, ERH, ERLIN2, ERRFI1, ESCO1, ESD, ESRP2, ETF1, ETNK2, EXOC2, EXOSC1, EXOSC10, EXOSC2, EXPH5, F12, F13B, F2, F5, FABP1, FADD, FADS1, FADS2, FAIM, FAM107B, FAM111A, FAM114A1, FAM120AOS, FAM13A, FAM162A, FAM241A, FAM50A, FAM53C, FAM91A1, FARSA, FAS, FASTKD1, FASTKD5, FAT1, FAU, FBXL15, FBXL3, FBXO2, FBXO25, FBXO33, FBXW11, FBXW2, FBXW5, FBXW7, FDPS, FDXR, FEM1C, FGA, FGB, FGF2, FGFR4, FGG, FGGY, FGL1, FIS1, FKBP1A, FKBP2, FKBP3, FKBP4, FLNA, FMO3, FMO5, FN1, FNBP1, FNBP1L, FNBP4, FNDC3B, FNDC4, FOXA1, FOXA2, FOXN2, FOXP1, FSTL1, FTCD, FTH1, FTL, FUBP1, FUNDC2, FUS, FXR1, FYB2, FYTTD1, G0S2, G3BP2, G6PC1, GABARAPL2, GADD45A, GADD45B, GADD45G, GALM, GALNT2, GAPDH, GAR1, GARS1, GATAD1, GATAD2A, GATC, GBE1, GBP1, GBP4, GC, GCFC2, GCLC, GCLM, GEMIN6, GFM1, GGCX, GHITM, GHR, GIPC2, GJB1, GLDC, GLO1, GLRX2, GLRX5, GLS, GLTP, GLTPD2, GM2A, GMFB, GMPR2, GNA13, GNAS, GNB1, GNB2, GNG12, GNL1, GNL3, GNL3L, GNMT, GNPDA1, GNPNAT1, GNS, GOLGA2, GOLGA5, GOLGB1, GOLIM4, GOLM1, GOLM2, GOLPH3, GORASP1, GOT2, GPATCH2L, GPATCH4, GPBP1, GPRC5C, GPX1, GPX4, GRSF1, GSK3B, GSKIP, GSN, GSPT1, GSPT2, GSTA1, GTF2A1, GTF2H1, GTF2H3, GTF3A, GTF3C5, GTF3C6, GTPBP4, GUK1, GUSB, H1-0, H1-10, H1-4, H2BC12, H2BC21, H2BC4, H2BC5, H3-3B, HAAO, HABP2, HACD3, HACL1, HADHB, HAL, HAPSTR1, HAX1, HDGF, HEBP1, HEBP2, HERC5, HERC6, HERPUD1, HES6, HEXA, HEXB, HEXIM1, HIGD1A, HINT1, HINT2, HIPK1, HIPK3, HIVEP2, HLA-A, HLA-B, HLA-C, HLA-E, HM13, HMG20B, HMGA1, HMGB3, HNRNPA0, HNRNPAB, HNRNPC, HNRNPD, HNRNPF, HNRNPK, HNRNPU, HNRNPUL1, HP, HPGD, HPR, HPS1, HPX, HRAS, HSBP1, HSBP1L1, HSD11B1, HSD17B11, HSD17B12, HSD17B2, HSD17B6, HSD3B7, HSF1, HSP90AB1, HSPA4L, HSPA9, HSPB1, HSPB8, HSPD1, HSPE1, HTATSF1, HYI, HYOU1, IAH1, IBTK, IDH3B, IDI1, IFI35, IFI6, IFIH1, IFIT2, IFIT3, IFNAR2, IFNGR1, IFRD1, IFT80, IGF2, IGFBP2, IGFBP4, IK, IL17RB, IL32, IL6ST, ILF2, ILRUN, IMP3, IMP4, IMPDH2, INHBA, INPP1, INSR, INTS12, INTS8, IP6K2, IPO5, IPO7, IQGAP2, IRAK1, IRF2BP2, ISG20L2, ITGA6, ITGA7, ITGAV, ITGB1, ITGB1BP1, ITGB3, ITGB5, ITIH1, ITIH2, ITM2B, ITM2C, ITPR2, ITPRID2, ITPRIPL2, JMJD1C, JPT1, JPT2, JSRP1, JTB, JUN, JUNB, KARS1, KAT2B, KAT6A, KCMF1, KCTD20, KDELR2, KHDRBS3, KHK, KHNYN, KIAA0319L, KIAA0930, KIAA1217, KIF1B, KIF2A, KIF5B, KIN, KLB, KLF10, KLF11, KLF6, KLHDC2, KLHDC3, KLHL42, KLHL5, KLHL9, KMT2A, KMT2E, KNG1, KNOP1, KPNA1, KPNA2, KPNA3, KRT10, KRT18, KXD1, LACTB, LAD1, LAMB3, LAMC1, LAMC2, LAMP1, LAMTOR1, LAMTOR4, LARP1B, LARP4B, LARP6, LASP1, LBHD1, LBP, LBR, LCOR, LDLR, LEAP2, LEPR, LEPROT, LGALS1, LGMN, LIMD1, LIPA, LITAF, LMAN1, LMAN2, LMBRD2, LMNA, LONP2, LPGAT1, LRG1, LRP10, LRRC42, LRRC47, LRRC58, LRRFIP1, LRRFIP2, LSG1, LSM1, LSM14A, LSM4, LSR, LTAP1, LTV1, LYAR, LYRM1, LYRM2, LZIC, MACF1, MACO1, MAFG, MAGI3, MAK16, MAN1B1, MANBAL, MANEA, MAOB, MAP1LC3B, MAP3K14, MAP4K5, MAPK1IP1L, MAPK6, MAPKAP1, MAPKAPK2, MAPRE1, MARCHF7, MARF1, MARK3, MARS1, MARVELD2, MASP2, MATN2, MBD4, MBNL2, MBNL3, MBTPS2, MCL1, MCM4, MCTS1, MDH1, MEA1, MEAF6, MED10, MED29, MED8, MED9, MEF2A, MET, METAP1, METAP2, METTL26, MFAP1, MFF, MFN1, MFN2, MGA, MGAT4B, MGLL, MIB1, MICALL1, MICOS13, MIEN1, MKNK2, MLF2, MLST8, MMADHC, MME, MMP24OS, MMUT, MOB1B, MOGAT2, MORF4L1, MORF4L2, MPC1, MPC2, MPDZ, MPG, MPHOSPH10, MRFAP1, MRFAP1L1, MRM2, MRNIP, MRPL13, MRPL14, MRPL16, MRPL19, MRPL21, MRPL22, MRPL3, MRPL33, MRPL4, MRPL40, MRPL41, MRPL50, MRPL54, MRPL57, MRPL9, MRPS10, MRPS11, MRPS12, MRPS15, MRPS16, MRPS18A, MRPS18B, MRPS2, MRPS22, MRPS23, MRPS25, MRPS26, MRPS35, MRPS7, MRTFA, MSANTD3, MSL1, MSMO1, MSN, MSRB2, MT1E, MT1F, MT1M, MT1X, MTAP, MTARC2, MTCH1, MTCH2, MTDH, MTIF2, MTM1, MTMR10, MTNAP1, MTPN, MTSS1, MTTP, MTUS1, MUL1, MUS81, MVD, MYG1, MYL12A, MYL12B, MYL6, MYO1C, MYO5B, MYO9A, MZT2A, N4BP2L2, NAA10, NAA50, NABP2, NACA, NACC2, NAE1, NARS1, NAT8, NCBP2, NCBP2AS2, NCKAP1, NCOA2, NCOA3, NDC1, NDST1, NDUFA12, NDUFA13, NDUFA8, NDUFAF8, NDUFB10, NDUFB2, NDUFB3, NDUFB7, NDUFC1, NDUFV3, NECTIN2, NEDD8, NEDD9, NEK7, NELFCD, NELFE, NET1, NEU1, NFE2L1, NFIA, NFKB1, NFX1, NHERF1, NHERF2, NHLRC2, NIBAN2, NID1, NINJ1, NIPSNAP1, NIT2, NKIRAS2, NKTR, NLRX1, NME1, NME4, NMNAT1, NNMT, NNT, NOB1, NOL8, NOLC1, NOP10, NOP16, NOP56, NOP9, NOTCH2, NQO1, NR1D2, NR2F2, NRAS, NRBF2, NRP1, NSD1, NSDHL, NSFL1C, NT5C, NT5E, NTAN1, NUBP2, NUCLEOLIN, NUDCD1, NUDT16, NUDT19, NUDT5, NUMA1, NUP50, NUP58, NUP62, NUTF2, OASL, OAZ1, OCIAD2, ODC1, OGFOD1, OGG1, ORM1, ORM2, OS9, OSBPL11, OSER1, OSGIN1, OST4, OTUB1, OTUD5, OTULIN, OXA1L, OXSR1, P4HB, PA2G4, PABPC1, PAF1, PAFAH1B1, PAFAH1B2, PAIP2, PAK1, PAK1IP1, PALLD, PALS2, PAPOLA, PAPSS2, PARD6B, PARP1, PBRM1, PCBD1, PCBP1, PCGF5, PCYOX1, PDCD10, PDCD2, PDCD4, PDCD5, PDE12, PDIA3, PDIA6, PDLIM1, PDLIM7, PDRG1, PDS5A, PDSS2, PEA15, PEBP1, PER2, PEX26, PFDN2, PFDN4, PFDN5, PFKP, PFN1, PGAM1, PGCKA1, PHACTR2, PHB1, PHB2, PHF5A, PHPT1, PIAS1, PIGR, PIK3AP1, PIK3C2A, PIK3R1, PINX1, PIPOX, PITHD1, PITPNA, PKD1, PLA2G12A, PLA2G2A, PLA2G4C, PLAAT2, PLEKHA3, PLEKHA4, PLEKHB2, PLEKHJ1, PLG, PLIN2, PLK2, PLOD2, PLPBP, PLRG1, PLXNA2, PLXNB2, PNMA1, PNO1, PNPLA8, PNRC1, POGK, POLD2, POLDIP2, POLE4, POLR1D, POLR1F, POLR1G, POLR2F, POLR2G, POLR2H, POLR2K, POLR2L, POLR3E, PON2, POP7, POR, PPA2, PPDPF, PPFIBP1, PPHLN1, PPIB, PPIE, PPIG, PPP1R10, PPP1R14B, PPP1R1A, PPP1R3B, PPP1R3C, PPP2CA, PPP2CB, PPP2R2A, PPP4C, PPP4R2, PPTC7, PQBP1, PRDM2, PRDX1, PRDX4, PRDX5, PRDX6, PRELID1, PRELID3B, PREPL, PRG4, PRKAA2, PRKAB2, PRKAG2, PRKCSH, PROC, PROS1, PROSER2, PROX1, PRPF3, PRPF40A, PRR13, PRR14L, PRRC1, PRSS23, PSAT1, PSENEN, PSMA3, PSMA7, PSMB1, PSMB2, PSMB6, PSMC4, PSMD4, PSMD5, PSMD8, PSME1, PSME3, PSME4, PSMG1, PSMG2, PSMG3, PTAR1, PTBP1, PTER, PTGR1, PTOV1, PTP4A1, PTP4A2, PTPN11, PTPRD, PTPRF, PTRH2, PUM1, PURB, PVR, PXDC1, PXMP2, PYM1, PYURF, QDPR, QKI, QRSL1, R3HCC1, R3HCC1L, R3HDM4, RAB10, RAB11FIP1, RAB13, RAB18, RAB22A, RAB2A, RAB32, RAB35, RAB3B, RAB3GAP2, RAB4A, RAB5A, RAB5C, RAB5IF, RAB6A, RAB7A, RAB8A, RAB9A, RABAC1, RABGGTB, RAC1, RACK1, RAD23A, RAD23B, RAE1, RALA, RALBP1, RAN, RANBP6, RANGAP1, RAP1A, RAP1GDS1, RAP2A, RAP2C, RAPH1, RARS1, RASD1, RASSF1, RASSF6, RB1CC1, RBBP6, RBBP8, RBCK1, RBM12, RBM17, RBM18, RBM22, RBM25, RBM26, RBM27, RBM33, RBM43, RBP4, RCAN1, RCC1, RCN1, RCOR1, RDH11, REEP5, RESF1, REST, REXO2, REXO4, RFTN1, RHEB, RHOA, RHOB, RHOC, RHOD, RHOQ, RHOU, RIC8A, RIF1, RIGI, RIOK3, RIPK2, RIT1, RLIM, RMDN1, RMND5A, RNF10, RNF11, RNF130, RNF141, RNF144B, RNF152, RNF167, RNF187, RNF213, RNF34, RNF40, RNF5, RNF6, RNF7, RNH1, RNMT, RNPS1, RO60, ROCK1, RPF1, RPL11, RPL12, RPL13, RPL13A, RPL14, RPL15, RPL18, RPL19, RPL22, RPL22L1, RPL23, RPL23A, RPL24, RPL26, RPL27, RPL27A, RPL28, RPL29, RPL3, RPL30, RPL31, RPL32, RPL34, RPL35, RPL35A, RPL36, RPL36AL, RPL37, RPL37A, RPL38, RPL4, RPL5, RPL6, RPL7A, RPL7L1, RPL8, RPL9, RPLP0, RPLP1, RPLP2, RPN1, RPN2, RPP14, RPP25, RPS10, RPS11, RPS12, RPS13, RPS14, RPS15, RPS15A, RPS16, RPS18, RPS19, RPS19BP1, RPS2, RPS20, RPS21, RPS23, RPS24, RPS25, RPS27A, RPS27L, RPS28, RPS3, RPS4X, RPS4Y1, RPS5, RPS6, RPS7, RPS8, RRAGA, RRAS, RRBP1, RRM2B, RRP15, RRP1B, RRP8, RRS1, RSAD2, RSL1D1, RSL24D1, RSRC2, RTCB, RTF1, RTKN, RTN4, RTP3, RTRAF, RXRA, RYBP, S100A10, S100A13, S100A14, S100A16, SAA1, SAA2, SAA4, SACS, SAMD9, SAP30BP, SAR1A, SARS1, SART3, SASH1, SAT1, SBDS, SC5D, SCAF11, SCAND1, SCARB1, SCARB2, SCOC, SCP2, SDC2, SDC4, SDCBP, SDHB, SDHC, SEC23IP, SEC61A1, SECISBP2, SEH1L, SEL1L, SELENOF, SELENOK, SELENOP, SELENOS, SELENOW, SEPTIN6, SERF2, SERINC1, SERINC2, SERPINA1, SERPINA10, SERPINA4, SERPINB1, SERPINB8, SERPINC1, SERPIND1, SERPINF2, SERPING1, SESN2, SESN3, SET, SETD3, SETD7, SETX, SF1, SF3B2, SF3B5, SF3B6, SFPQ, SGPL1, SGTA, SGTB, SH3BGRL2, SH3BGRL3, SH3BP4, SH3D19, SH3GLB1, SH3KBP1, SIKE1, SIL1, SIN3A, SIPA1L1, SLBP, SLC12A7, SLC15A3, SLC16A1, SLC17A3, SLC17A5, SLC1A1, SLC22A1, SLC22A9, SLC25A1, SLC25A13, SLC25A3, SLC25A39, SLC25A46, SLC25A6, SLC27A2, SLC2A2, SLC2A4RG, SLC30A1, SLC33A1, SLC35A3, SLC35B4, SLC35C1, SLC35H1, SLC38A10, SLC38A2, SLC38A4, SLC39A14, SLC39A3, SLC3A1, SLC40A1, SLC41A2, SLC44A1, SLC51B, SLC67A1, SLCO1B1, SLFN5, SLIRP, SLK, SLPI, SLX9, SMAD2, SMAD4, SMAD5, SMARCA4, SMCHD1, SMDT1, SMG5, SMG7, SMIM12, SMIM13, SMIM15, SMIM20, SMURF1, SMYD2, SNAP23, SNAP29, SNAPC5, SNRPB, SNRPB2, SNRPD3, SNRPE, SNRPF, SNU13, SNX10, SNX13, SNX18, SNX2, SNX8, SOCS4, SOD1, SORBS1, SOS1, SOWAHC, SOX4, SOX6, SP110, SPAST, SPCS3, SPEN, SPG11, SPOPL, SPPL2A, SPTY2D1, SQOR, SQSTM1, SRA1, SREBF2, SRI, SRM, SRP14, SRP72, SRP9, SRRD, SRSF2, SRSF3, SRSF5, SSB, SSNA1, SSR1, SSR2, SSR3, SSRP1, SSU72, SSX2IP, ST6GAL1, STAG1, STAG2, STAP2, STARD10, STEAP3, STK25, STK38L, STK4, STMP1, STOM, STOML2, STRADB, STRAP, STS, STT3B, STUB1, STX12, STX3, STXBP4, STYX, SUB1, SUGT1, SULT2A1, SUMF1, SUMO3, SUPT5H, SUPT7L, SURF1, SURF4, SURF6, SVIP, SYAP1, SYNCRIP, SYNPO, SYPL1, SZRD1, TAB2, TACO1, TAF10, TAF13, TAF1D, TAF3, TAF7, TAGLN2, TALDO1, TAOK1, TAOK3, TAP1, TARS1, TASOR2, TBC1D1, TBCA, TBCB, TBL1X, TBL1XR1, TBX15, TCIM, TCTA, TCTN3, TDG, TDO2, TEAD1, TENT5A, TERF2IP, TF, TFAM, TFDP2, TFE3, TFRC, TGFBI, TGFBR2, TGS1, THBS1, THOC2, THRAP3, THRSP, THUMPD1, TIMCC, TIMM10, TIMM10B, TIMM13, TIMMDC1, TIPRL, TJP1, TLE5, TLK1, TM4SF4, TM9SF3, TMA7, TMBIM6, TMED5, TMED9, TMEM106B, TMEM123, TMEM127, TMEM140, TMEM141, TMEM14B, TMEM176B, TMEM203, TMEM245, TMEM263, TMEM33, TMEM37, TMEM41B, TMEM45A, TMEM70, TMSB10, TMSB4X, TMT1A, TNFAIP1, TNFAIP3, TNFAIP8, TNFRSF21, TNFSF10, TNKS2, TNPO3, TNRC6A, TOMM22, TOMM40, TOP1, TOP2B, TOPBP1, TOPORS, TOX4, TP53BP2, TPCN1, TPD52L2, TPGS2, TPI1, TPM3, TPM4, TPMT, TPP1, TPT1, TRAF4, TRAPPC1, TRAPPC13, TRAPPC2L, TRAPPC3, TRAPPC4, TRAPPC6B, TRAPPC8, TRIB3, TRIM14, TRIM21, TRIM27, TRIM28, TRIM33, TRIM35, TRIM44, TRIM5, TRIM55, TRIM69, TRIR, TRMT10C, TRMT112, TRMT6, TRPC4AP, TSC22D1, TSG101, TSKU, TSN, TSPAN17, TSPAN4, TSPAN7, TSPAN9, TSPO, TSSC4, TST, TTC17, TTL, TTLL12, TTR, TUBA1C, TUBA4A, TUBB, TUBB2A, TUBB4B, TUBG1, TUG1, TUT1, TUT7, TWNK, TXLNG, TXN, TXN2, TXNDC17, TXNL4B, TXNRD1, UBA1, UBA5, UBA52, UBE2A, UBE2B, UBE2D3, UBE2E3, UBE2G2, UBE2J1, UBE2J2, UBE2L3, UBE2N, UBE2R2, UBE2V2, UBE2Z, UBL4A, UBLCP1, UBN1, UBR3, UBTD2, UBTF, UBXN1, UBXN2A, UBXN6, UCHL3, UFC1, UGDH, UGGT1, UGGT2, UGP2, UGT2B15, UGT2B17, UGT2B4, UGT2B7, UGT3A1, UNC13B, UPF3A, UPP1, UQCC2, UQCR10, UQCRB, UQCRC2, UQCRFS1, UQCRH, USB1, USF2, USP10, USP11, USP12, USP14, USP15, USP16, USP25, USP34, USP47, USP53, UTP11, UTP3, UTP4, VAMP8, VARS1, VASP, VCP, VDAC1, VDAC2, VEZF1, VGLL4, VIM, VMA21, VMP1, VPS13B, VPS25, VPS26A, VPS26C, VPS37A, VSIG10, VTI1B, VTN, WAC, WARS1, WASHC4, WASL, WBP11, WDR1, WDR20, WDR26, WDR3, WDR41, WDR43, WDR44, WDR45B, WDR48, WDR5, WDR55, WDR72, WDR75, WDR82, WDR83OS, WEE1, WIPF2, WSB1, WSB2, WTAP, XRN1, YAE1, YARS1, YBX1, YBX3, YDJC, YES1, YIPF4, YME1L1, YOD1, YRDC, YTHDF1, YTHDF2, YWHAE, YWHAG, YWHAH, YWHAZ, YY1, ZBED5, ZBTB10, ZBTB21, ZBTB33, ZBTB38, ZBTB44, ZC3H11A, ZC3H13, ZC3H15, ZC3H18, ZC3HAV1, ZCRB1, ZDHHC3, ZDHHC4, ZDHHC6, ZDHHC9, ZFAND2A, ZFAND2B, ZFAND5, ZFC3H1, ZFX, ZMAT3, ZMPSTE24, ZMYND11, ZNF106, ZNF121, ZNF146, ZNF148, ZNF318, ZNF37A, ZNF480, ZNF507, ZNF644, ZNF655, ZNF664, ZNF800, ZNHIT1, ZNHIT2, ZNRD2, ZPR1
Column: NIHMS2083125-supplement-Table_S5.xls-Infected_vs_NonInfected_d1-GeneID

Paper: PMC12285726 (part 2 of 6)
